Source: Rummagene, which extracts columns of genes from supplementary tables. Genes are given as human symbols even where the study used another organism, and not in the table's order.

Genes (11): SLC4A5, SLC26A6, SLC4A7, SLC9A3, SLC26A9, SLC4A4, SLC4A1, SLC9A1, SLC26A4, SLC4A2, SLC9A2
Column: fphys-04-00388.nxml--Gene_name
Caption: to be a multifactorial disease involving several organ systems in a complex interplay (Page, **1**)  Genetic and experimental associations between acid-base transporters and blood pressureSLC4A1SLC4A2SLC4A4SLC4A5rs10177833rs8179526hcv1137534SLC4A7SLC9A1SLC9A2SLC9A3SLC26A4SLC26A6SLC26A9

Paper: PMC3870919
